Paper: PMC7233147
Source: Rummagene, which extracts columns of genes from supplementary tables. Genes are given as human symbols even where the study used another organism, and not in the table's order.

Column: v1.xml-TABLE_2-Gene_symbol
Genes (13): CNOT1, FTCDNL1, GLYCTK, MUSTN1, NAGA, NEK4, PHETA2, PPM1M, SF3B1, SFMBT1, SMIM45, TYW5, WBP2NL
